Gene lists read by software from the paper's tables and supplementary files (Rummagene). Names were converted to human gene symbols, whatever the organism studied; row order is not kept.

Genes (7): C2 C3 C4A C5 C6 C7 C9
Column: 11262_2010_Article_512.nxml--Strain; 11262_2010_Article_512.nxml--Clinical_strain
Caption: genome RFLP profiles different from the 5′ UTR genotype profile (Online Resource 4, Table **2**)  RFLP analysis in 5′ UTR, VP1, 2C, and 3D regions of clinical strains used in this studyC1C2C3C4C5C6C7C8C9

Paper: PMC7089419
